Source: Rummagene, which extracts columns of genes from supplementary tables. Genes are given as human symbols even where the study used another organism, and not in the table's order.

Genes (146): APOA4, F2, PIGG, A1BG, PROS1, ITIH3, ECM1, ALB, FCN2, PARK7, SERPINF1, SPTB, APCS, APOA2, FGB, C8A, C4BPA, AFP, GPX3, RBP4, KNG1, SLC4A1, MFAP4, EPB42, FETUB, PROC, APOB, SOD1, APOD, ACTG1, PLTP, F12, PZP, CPNE4, GC, LBP, C1QA, C5, POSTN, AZGP1, GSN, F9, SPP2, CPB2, C2, CFP, C9, PLG, COMP, F5, HP, AHSG, TPM4, PGLYRP2, ITIH4, C7, ITIH2, CFB, C1RL, SERPIND1, LRG1, SEPTIN5, AFM, HSPA8, FGA, CA1, C4A, CD14, SERPINA5, CFH, A2M, SCN2A, CPN1, SPP1, HPX, APMAP, CPN2, CFI, GOLM1, QSOX1, C1QB, THBS4, KRT18, GPLD1, SPTA1, FCN1, AMBP, APOH, FN1, KRT75, F13A1, TXN, HBB, APOC3, MAP2K5, PLIN5, JCHAIN, THBS1, LGALS3BP, ART3, CST3, SERPINA7, HRG, APOE, APOA1, CP, VCL, SPATA1, KRT1, SERPINC1, COL1A1, XPO1, SNCG, PON1, HGFAC, F10, BLVRB, TF, F13B, LUM, C1QC, PF4, VTN, TTR, KRT10, ORM1, VWF, ADIPOQ, FGG, CAT, KRT79, APOM, AGT, FBLN1, ITIH1, CLEC3B, C3, SERPINF2, C8B, TGFBI, CA2, C8G, KRT2, KLKB1, CD5L, PRDX2
Column: skad014_suppl_supplementary_table_s1.xlsx-Sheet1-Gene_name
Caption: to be heritable (FDR < 0.10), with heritability estimates ranging from 0.17 to 1 (**Supplemental Table 1**)  Click here for additional data file

Paper: PMC9977353
